Paper: PMC2623315
Source: Rummagene, which extracts columns of genes from supplementary tables. Genes are given as human symbols even where the study used another organism, and not in the table's order.

Column: cin-6-0369-s2.doc-0-Gene_Symbol
Caption: showed significant association with let-7f expression using a significance cut-off of p-value = 0.001 (**Supplementary Table 2**)  Predicted target genes for let-7f based on expression profilesList of the 178 genes predicted as targets for let-7f, together with their CORM cluster memberships
Genes (139): AAR2, ACHE, ACTN1, ACVR1B, ALKBH7, AMELY, ANKLE2, APLN, ARAF, ARPP19, ATF6B, ATP1A3, ATP4A, ATP6V0A1, BCL2L14, BMERB1, BSDC1, BTN2A2, CALB2, CCNI, CCR9, CCT5, CD276, CD34, CDK2AP1, CFL1, CHERP, CLK2, CNP, CNPPD1, COPS2, COX10, COX6C, CTBP1, DRD1, DUSP18, EHBP1, EIF2A, ERLEC1, FSTL1, GABRA1, GAP43, GFAP, GLCE, GLG1, GNAO1, GPATCH3, GPR3, GSTZ1, GTF3C4, GYPA, H2BC12, HLA-DOA, HLA-DOB, HM13, HSP90AB1, HSPA1A, IGL, INPP5E, IQSEC1, ITGA3, ITGAD, JAGN1, KLRK1, KMT2C, KRT5, LAMB2, LPCAT2, LSM5, MAP4K1, MASP1, METTL3, MORF4L2, MTMR11, MTMR4, MYOF, NDUFC2, NEFL, ODF1, OGA, P2RX5, PAX6, PCDH1, PERP, PHF7, PHGDH, PIGR, PMEL, PNISR, PNMT, POP1, PPM1F, PRDX1, PRKACG, PRPSAP1, PRXL2C, PSD, PSMA4, PSMA6, PTK6, RAB34, RASSF7, RBX1, REPS1, RLIM, RPL14, RPL18A, RPL35A, RPL4, SCNN1G, SEC22C, SELENBP1, SERINC2, SERPINH1, SLC35E2B, SLC71A1, SLCO2A1, SMARCD1, SMG5, SNRNP200, SNTB2, SPCS1, SPN, SPTBN1, SRSF4, SSTR3, STARD3, STX17, TBCA, TOMM20, TRAF3, TTC17, TUB, TXN2, TXNL4A, URGCP, ZC3HAV1, ZNF317, ZNF622
